Source: Rummagene, which extracts columns of genes from supplementary tables. Genes are given as human symbols even where the study used another organism, and not in the table's order.

Genes (427): RPL21, REEP6, TPM1, ALDOA, KLF6, GPRC5A, NUSAP1, GADD45B, FAM3C, HSPB1, PPDPF, KLK5, RNASEH2A, IL7R, GLYATL2, MYL12B, BTG2, IGF2, PKMYT1, RGS1, CEBPD, SERPINE2, CAV2, DUSP2, ZFP36L1, RPS11, MCM7, ID3, CTSC, RHCG, UBE2T, CTAG2, PREP, RPS10, SCGB1D2, COL6A2, SAA1, UQCRB, HLA-B, TPX2, PTPRC, IL18, APOD, SPTSSB, RPL7, CAV1, IER3, TK1, LIN28B, YBX1, CST3, DNAJB11, SPARCL1, COL4A2, ELF3, S100A4, RTN4, AKR1C3, HSPA6, RPL13, KCNN4, DEK, PKM, ZFAND2A, CRIP2, POLR2J3, MIEN1, KRT14, DCPH1, SIVA1, RAC2, HLA-DRB1, PDK4, RTN4IP1, SMC4, CALR, IL32, CALB2, ARGLU1, BCAM, OGFRL1, HLA-E, EGR1, COL1A2, PCNA, SAA2, MRAS, EGLN3, HLA-A, RPL37A, LEMD1, SCGB2A2, FN1, SCGB2A1, ATP1B3, EEF1B2, RPS18, CD74, FDCSP, HLA-DMA, NDUFC2, HLA-DQA1, ADIRF, MAFF, LGALS1, LTB, KRT81, RPL22L1, RPS3, LGALS3BP, NDRG1, CD37, PIP, GSPT1, IL27RA, HPD, C1S, B2M, CST7, COX6C, RDX, AGR2, ZFP36, PTMA, SYNGR2, P4HB, KPNA2, TFAP2B, POSTN, TUBA1B, CD24, MMP7, RPS6KB2, CDK6, RPL13A, APOE, GDF15, NFIC, UBA52, MARCKS, CD82, TUBA4A, WASF2, SRGN, RPS19, ARPC1B, EPCAM, S100A1, CXCL13, NUCLEOLIN, KLF4, CCNB1, KLK6, DHRS2, KRT16, BIRC3, HLA-C, TYMS, HMGN2, SUSD2, HLA-DQA2, ASF1B, FSCN1, TFPI, RGS2, SDF4, PDSS2, PEG10, CHCHD10, PCBP1, MT1X, STMN1, ANXA2, RPS27A, RPS29, NKG7, VIM, SLC25A37, KDELR2, GMDS, SERPING1, JUNB, SLPI, GET4, HLA-DQB1, CREG1, UPP1, DCN, TPD52L1, RPL18A, RPL4, PERP, HMGB3, LTF, PSORS1C2, HEBP2, CDKN3, TMEM123, ATG5, CCL5, TMED10, SPINT2, EFEMP1, CALML5, ATP1B1, MYL9, LY6D, TIMP3, HACD2, SERBP1, NR4A2, DYNC1H1, CHI3L1, TFPI2, PDIA6, STC2, PNRC1, SFRP1, LAMB3, HLA-DRA, FAM3D, SDHD, FBXO2, TP53I11, TDO2, LGALS3, QRSL1, CCND1, RPS17, GAPDH, ISG15, MSLN, CNN2, HLA-F, CCL28, HLA-DPB1, NMB, C6orf15, RPS2, FABP7, EMP1, SFRP2, HMGB1, IRF1, TPM2, CALU, AARD, ENO1, PMEPA1, RGS5, GJA1, TMSB10, TSPAN13, PSMB8, PTS, EDN1, MIA, RARRES1, SPARC, SYNM, MFGE8, PRSS23, CD52, MUCL1, PGK1, CNN3, TIMP1, PRC1, KRT7, MT-ND6, WFDC2, KRT17, TACSTD2, MYL12A, CENPW, TMPO, IFI27, FOSB, CXCL17, RPL31, CDK1, TRIP6, RARRES2, COXFA4L2, TPT1, PTTG1, CTNNBIP1, S100A6, IFITM3, GRB7, EIF3E, CCNB2, CLDN4, CALD1, GOLIM4, C1QB, SDC2, ARL4A, ESR1, COL3A1, TAF1D, CKS2, MAGED2, S100A9, SYNGR1, TFF1, TMEM126B, S100A10, SGK1, UBE2S, LDHB, NGRN, EFNA1, CHLSN, EBPL, PFKP, PHB2, MGP, CLCA2, LMNA, HLA-DPA1, ANXA1, AKR1A1, STARD10, RRM2, ACTA2, DLK1, IDH2, PLK1, CKLF, LYZ, ATF3, LCN2, PRELID1, CYBA, RPS20, SCD, CEP57, ZG16B, KRT5, GPNMB, DBI, HILPDA, PRSS21, CORO1A, PSMB9, GTF3A, DNAJB1, COL1A1, ZWINT, YBX3, TMC5, MRPL12, BST2, CFD, RANBP1, DTYMK, NFIB, CD3E, PRDX5, CXCR4, LUM, RPS6, TAP1, ANKRD30A, LMO4, CCL4, BGN, PI3, TUBB, TAGLN, KRT15, AHNAK2, RGCC, UBE2C, CKB, BACE2, CKS1B, CDK2AP2, S100A2, DUSP1, RPL30, EPHX1, CPM, HLA-DRB5, BIRC5, FABP5, CRABP1, MKI67, SERINC2, CDC20, TNFRSF11B, ERBB2, HMGB2, IFI6, UGP2, PHLDA1, NR4A1, C1QC, TEX9, TMSB15A, HSPH1, RPS16, DBN1, CRISP3, CRYAB, CENPF, COTL1, HPGD, MT-ND4L, CSTB, CEACAM6, NDRG2, SLC39A6, S100A8, FXYD5, AGR3, ACTB, PSMG3, TOP2A, IGFBP5, KRT6B, C1GALT1, CDC42EP1, LAPTM5, IGFBP7, CD69
Column: 41597_2024_3127_MOESM2_ESM.xlsx-Supplementary_Table_2-Supplementary_Table_2_Differentially_expressed_gene_lists_for_each_of_the_11_harmony_clusters_hc0-hc10

Paper: PMC10933444
